Paper: PMC12837101 (part 1 of 7)
Gene lists read by software from the paper's tables and supplementary files (Rummagene). Names were converted to human gene symbols, whatever the organism studied; row order is not kept.

Column: 13287_2025_4843_MOESM6_ESM.xlsx-c0-Genes
Genes (2182): AAMP AASDHPPT ABI2 ABRACL ACAA2 ACAP1 ACAP2 ACAT2 ACLY ACOT13 ACOT7 ACP1 ACTB ACTG1 ACTR2 ADAM10 ADAM17 ADCY2 ADD1 ADD2 ADGRL2 ADGRL3 ADH5 ADISSP ADM ADNP ADRM1 ADSL AEN AFDN AFF4 AGL AGO3 AGPAT4 AGRN AGTRAP AHCY AHCYL1 AHI1 AIF1L AIMP2 AK4 AKAP1 AKAP12 AKAP13 AKAP9 AKIRIN1 AKR1A1 AKR1B1 AKT3 ALDOC ALG3 ALPL AMD1 ANAPC11 ANAPC13 ANAPC16 ANKRD11 ANKRD12 ANKRD26 ANKZF1 ANOS1 ANP32B ANXA11 ANXA5 AP1M2 AP1S2 AP2M1 AP2S1 APC APEH APEX1 APLP1 APLP2 APOBEC3C APOC1 APOE APRT ARCN1 ARF3 ARFGAP3 ARG2 ARGLU1 ARHGAP21 ARHGAP5 ARID1A ARID1B ARID2 ARID4A ARID4B ARIH1 ARK2C ARL2 ARL2BP ARL4A ARL4C ARL5B ARL6IP1 ARL6IP5 ARLN ARMCX3 ARPC1A ARPC1B ARPC2 ARPC4 ARPC5L ARPP19 ARRDC3 ASAP1 ASH1L ASPH ASPM ASXL1 ATAD1 ATAD2 ATAD5 ATF2 ATF4 ATF7IP ATG101 ATIC ATM ATN1 ATP13A3 ATP1A1 ATP1B1 ATP1B3 ATP2B1 ATP5F1A ATP5F1B ATP5F1C ATP5F1D ATP5F1E ATP5MC1 ATP5MC3 ATP5MJ ATP5PD ATP5PO ATP6V0B ATRX ATXN2 ATXN7L3B AUP1 AURKAIP1 B3GNT7 BABAM1 BANF1 BAX BAZ1A BAZ1B BAZ2A BAZ2B BBIP1 BBX BCAP29 BCAP31 BCKDK BCL2L12 BCL7A BCLAF1 BDP1 BEX3 BEX4 BFAR BICD1 BIRC5 BIRC6 BKGD BLOC1S6 BLTP1 BMERB1 BMP7 BNIP3 BNIP3L BOC BOD1L1 BOK BOLA3 BOP1 BORCS7 BPTF BRAF BRD10 BRD9 BRK1 BRWD1 BSG BTBD7 BTF3 BTG1 BTG3 C12orf57 C12orf76 C14orf119 C19orf53 C1QBP C5orf24 C6orf132 C6orf62 CACUL1 CACYBP CAD CADM1 CALM1 CALM2 CALR CALU CAMK2N1 CAMSAP2 CAND1 CAP1 CAPG CAPN1 CAPRIN1 CAPZB CARHSP1 CARM1 CASC3 CASD1 CASP8AP2 CAST CBL CBR1 CBX1 CBX5 CCAR1 CCDC124 CCDC14 CCDC167 CCDC186 CCDC25 CCDC34 CCDC50 CCDC66 CCDC82 CCDC85B CCDC86 CCDC88A CCL26 CCN1 CCNC CCND1 CCNG2 CCNL1 CCNL2 CCNT2 CCP110 CCT2 CCT3 CCT4 CCT5 CCT6A CCT7 CCT8 CD164 CD24 CD320 CD46 CD47 CD63 CD81 CD9 CD99 CDA CDC123 CDC20 CDC37 CDC42BPA CDC6 CDCA7 CDCA7L CDH1 CDH11 CDH2 CDH3 CDH6 CDK12 CDK13 CDK2AP1 CDK5RAP2 CDK6 CDKN1B CDKN1C CDON CDT1 CDV3 CEBPZOS CELF2 CEMIP2 CENPC CENPE CENPF CENPV CENPX CEP170 CEP290 CEP350 CEP57 CEP78 CERS4 CERS6 CETN2 CFAP36 CFAP95 CFAP97 CFL1 CFL2 CGGBP1 CGNL1 CHAF1A CHCHD1 CHCHD10 CHCHD3 CHD1 CHD2 CHD4 CHD6 CHD7 CHD9 CHEK2 CHGA CHLSN CHML CHMP3 CHPF CHURC1 CIB2 CIBAR1 CIRBP CITED2 CKAP2 CKAP4 CKAP5 CKB CKMT1A CKS1B CKS2 CLCN3 CLDN10 CLDN6 CLDN7 CLIC1 CLINT1 CLIP1 CLIP3 CLPP CLSTN1 CLTA CLU CMAS CMPK1 CNMD CNN2 CNN3 CNOT4 CNOT6 CNPY2 CNPY3 CNTFR CNTNAP2 COA1 COA4 COL11A1 COL18A1 COL2A1 COL4A1 COL4A2 COL4A5 COL6A2 COL9A2 COMMD4 COMMD6 COMTD1 COPB1 COPS2 COPS6 CORO1B CORO2A COX4I1 COX5A COX5B COX6A1 CPE CPNE3 CPVL CRABP1 CRABP2 CRACR2B CRB2 CRBN CREB1 CREBBP CRIP3 CRIPTO CRMP1 CRYZL1 CSDE1 CSE1L CSNK1A1 CSNK1G3 CSNK2B CSRP2 CST3 CSTB CTBP2 CTDSPL2 CTNNB1 CTNND1 CTSB CTSC CTSD CTSV CTXN1 CUL3 CUL5 CUTA CUX1 CWC15 CXADR CXXC4 CYB5A CYBA CYC1 CYCS CYP1B1 CYP2S1 CYTH2 DAAM1 DACH1 DAPL1 DARS1 DAXX DAZAP1 DAZAP2 DBI DCAF13 DCAF5 DCAF7 DCBLD2 DCP1A DCTN3 DCTN5 DCTPP1 DCUN1D5 DDAH2 DDIT4 DDOST DDT DDX17 DDX21 DDX39A DDX3X DDX41 DDX5 DDX52 DDX54 DDX6 DEK DGKZ DHCR24 DHCR7 DHX36 DHX40 DIAPH2 DICER1 DIXDC1 DKC1 DKK3 DLG1 DLGAP4 DLK1 DMKN DMTF1 DNAJA1 DNAJB14 DNAJB6 DNAJC1 DNAJC10 DNMT3B DNPEP DOCK7 DPP3 DPPA4 DPYSL2 DSC2 DSCC1 DSEL DSP DST DUSP23 DUSP5 DUSP6 DUT DYNC1I2 DYNC1LI2 DYNC2H1 DYNC2I1 DYNLL2 DYNLT2B DYRK1A DYRK2 DZIP1 DZIP3 EAPP EBNA1BP2 EBP EBPL ECH1 ECHS1 ECSIT EDNRB EEA1 EEF1AKMT4 EEF1D EEF1E1 EEF2 EFHD2 EFNA5 EFNB2 EGFL7 EGR1 EI24 EID1 EIF2AK4 EIF2S2 EIF3A EIF3B EIF3D EIF3E EIF3G EIF3I EIF3K EIF4A1 EIF4A3 EIF4EBP1 EIF4G1 EIF4G2 EIF4G3 EIF4H EIF5A EIF6 ELF2 ELOVL5 ELP4 EMC6 EMC9 EMG1 EML1 ENAH ENO1 ENOPH1 ENPP1 ENSA ENTPD4 EPB41 EPC1 EPCAM EPHA1 EPHA4 EPHX1 EPHX3 EPM2AIP1 EPN1 EPN2 EPS8L2 ERBB2 ERBIN ERG28 ERGIC2 ERLEC1 ERP29 ESD ESPN ESRP1 ESRRA ETF1 ETNK1 ETV4 EVI5 EVL EXOC5 EXOSC1 EXOSC5 EXOSC7 EZH2 EZR F2R FAAP20 FABP5 FABP7 FAM107B FAM124A FAM133B FAM161A FAM162A FAM174C FAM204A FAM217B FAM222B FAM229B FAM89B FARP1 FARSA FASN FASTKD4 FAT1 FAT3 FBL FBLIM1 FBLN1 FBN2 FBXO11 FBXO2 FBXO21 FDFT1 FDPS FEN1 FGFR1 FGFR1OP2 FGFR4 FHL1 FHL3 FIBP FIGN FIP1L1 FIS1 FJX1 FKBP11 FKBP1A FKBP1B FKBP4 FKBP8 FLAD1 FLII FLNA FLRT3 FLT1 FMR1 FNBP1L FNBP4 FNDC3A FOS FOXG1 FOXH1 FOXN3 FOXO1 FOXO3 FOXP1 FRMD4A FRYL FSCN1 FTH1 FTL FUBP1 FXYD5 FXYD6 FYN FYTTD1 FZD2 FZD3 FZD5 FZD7 G2E3 G3BP2 G6PC3 GABARAPL2 GABRB3 GADD45A GADD45GIP1 GAL GALNT1 GAMT GAPDH GAS1 GATAD1 GATAD2B GCAT GCC2 GCHFR GCSH GDF11 GDI1 GDI2 GEMIN7 GET3 GFPT2 GFUS GGCT GGNBP2 GID8 GIGYF2 GJA1 GKAP1 GLCCI1 GLI3 GLO1 GLRX3 GLRX5 GMDS GMPR2 GNB1 GNG4 GNL3 GOLGA4 GOLGA8B GOLGB1 GOLIM4 GOLM1 GOLM2 GPATCH2 GPATCH2L GPATCH4 GPATCH8 GPBP1 GPC3 GPC4 GPI GPM6A GPR160 GPR176 GPS1 GPX4 GRAMD1A GRID2 GRINA GRN GRPEL1 GRSF1 GRTP1 GSE1 GSK3B GSTA4 GSTO1 GSTP1 GTF2H5 GTF2I GUCA1A GXYLT1 GYPC H1-0 H1-10 H1-2 H2AJ H2AX H2AZ1 H3-3B H4C3 HACD3 HAGHL HAPLN3 HAPSTR1 HCFC1R1 HDAC3 HDGFL3 HDHD5 HDIP1 HEBP1 HECTD1 HES1 HES4 HES5 HIBCH HIF1A HILPDA HIPK1 HIPK2 HK1 HLA-A HLA-C HLTF HMBS HMGA1 HMGA2 HMGB2 HMGB3 HMGN1 HMGN2 HMX1 HNRNPDL HNRNPF HNRNPH1 HNRNPH3 HNRNPR HNRNPU HOMER2 HOMER3 HOOK2 HOOK3 HP1BP3 HPRT1 HSD17B10 HSD17B4 HSP90AA1 HSP90AB1 HSPA13 HSPA8 HSPA9 HSPD1 HSPE1 HTATIP2 HTATSF1 HUWE1 IARS1 IBTK ICAM3 ICE2 ID1 ID2 ID3 ID4 IDH1 IDO1 IER2 IER3 IFI27L2 IFITM2 IFITM3 IFRD1 IFRD2 IFT38 IFT57 IFT81 IGDCC3 IGF1R IGF2BP1 IGF2BP2 IGFBP2 IGFBP4 IGFBP5 IGSF21 IGSF8 IK ILF2 IMMP1L IMP3 IMP4 IMPA2 IMPDH2 INTS13 INTU IPO9 IQGAP2 IREB2 IRF2BP2 ISCA1 ISOC2 ITGAV ITGB5 ITM2A ITM2B ITM2C ITPA ITPK1 JADE1 JAG1 JARID2 JPT1 JTB JUN JUND KANSL1 KARS1 KAT6A KAT6B KAT7 KATNBL1 KCMF1 KCNQ2 KDM3B KDM5A KDM6B KIAA0232 KIAA1958 KIDINS220 KIF1B KIF21A KIF2A KIF3A KIF5B KIF5C KLF3 KLF6 KLHDC3 KLHDC8B KLHL23 KLHL24 KLKB1 KMT2A KMT2C KMT2E KMT5B KPNA2 KPNA4 KRIT1 KRT10 KRT18 KRT19 KRTCAP3 KTN1 KXD1 L1TD1 LAGE3 LAMB1 LAMP1 LAMTOR1 LAMTOR3 LAMTOR4 LAPTM4B LARGE2 LARP7 LBR LCK LCMT1 LCOR LCORL LDB2 LDHA LDHB LENG8 LEPROT LGR4 LHX2 LIG3 LIMD2 LIMS1 LIN28A LIN7C LIX1 LMAN1 LMAN2 LMNB1 LMO4 LNPK LONP1 LPCAT1 LPP LRP2 LRP6 LRRC47 LRRC58 LRRC61 LRRC75A LRRC8A LRRN1 LSAMP LSM10 LSM14A LSM2 LSM3 LSM4 LSM7 LSR LTAP1 LTBP1 LTBP4 LTN1 LUC7L LUC7L3 LY6E LYAR LYN LYPLA2 LYRM2 LZIC MAB21L1 MACF1 MACROH2A1 MACROH2A2 MAD2L2 MAF MAF1 MAGED1 MAGED2 MAGI3 MAL2 MAN1A2 MAP1B MAP2 MAP3K13 MAP3K2 MAP4K4 MAP4K5 MAP7 MAP9 MAPK10 MAPK1IP1L MARCKS MARVELD3 MAT2A MAZ MBIP MBOAT2 MBTPS1 MCM3 MCM5 MCRIP2 MDFI MDH1 MDH2 MDK MDM4 MDN1 MEA1 MEAF6 MED13 MED13L MEIS1 MEIS2 MEST METRN METTL26 METTL9 MEX3A MFGE8 MGST1 MGST3 MIA3 MIB1 MIB2 MICOS10 MID1 MID1IP1 MIDN MIMS2 MINDY2 MIS18BP1 MIX23 MKI67 MKLN1 MLEC MLF2 MLLT10 MLLT11 MMD MMS22L MOB1A MOB4 MPDZ MPHOSPH8 MRPL10 MRPL11 MRPL12 MRPL13 MRPL14 MRPL15 MRPL16 MRPL17 MRPL18 MRPL20 MRPL22 MRPL27 MRPL28 MRPL3 MRPL32 MRPL33 MRPL34 MRPL36 MRPL37 MRPL4 MRPL41 MRPL44 MRPL47 MRPL51 MRPL54 MRPL58 MRPS12 MRPS15 MRPS16 MRPS18B MRPS2 MRPS23 MRPS26 MRPS34 MRPS35 MRPS7 MRPS9 MSH2 MSI1 MSI2 MSL1 MSRB2 MT-CO3 MT-CYB MT-ND2 MT-ND3 MT-ND4 MT-ND4L MT-ND5 MT1X MTA3 MTCH1 MTCH2 MTFP1 MTHFD1 MTHFD1L MTHFD2 MTPN MTR MTX1 MUC3A MVD MXD4 MXI1 MXRA7 MYBL2 MYC MYEF2 MYL12A MYL12B MYL6 MYL9 MYO6 MZT2B N4BP2 N4BP2L2 N4BP3 NAA10 NAA38 NABP2 NAMPT NANOG NANS NAP1L1 NASP NAV1 NAXE NBEA NCAM1 NCBP3 NCOR1 NDUFA1 NDUFA13 NDUFA3 NDUFAB1 NDUFAF4 NDUFB10 NDUFB3 NDUFB7 NDUFB8 NDUFB9 NDUFC2 NDUFS1 NDUFS2 NDUFS3 NDUFS5 NDUFS6 NDUFS7 NDUFS8 NDUFV1 NDUFV2 NEDD8 NEFL NEFM NELL2 NEMF NEO1 NET1 NF1 NFAT5 NFE2L3 NHERF1 NHLRC2 NHLRC3 NHP2 NHSL1 NICOL1 NIFK NIN NIPBL NKAIN4 NKAPD1 NKTR NLE1 NLGN4X NLN NLRP1 NMB NME1 NME3 NME4 NMRK2 NOA1 NOB1 NOC2L NOL7 NOLC1 NONO NOP10 NOP16 NOP56 NOSIP NOVA1 NPEPPS NPM1 NPM3 NPTN NPW NQO2 NR1D2 NR2F1 NR2F2 NR2F6 NR6A1 NREP NRIP1 NSA2 NSD2 NSD3 NSRP1 NT5C NT5DC2 NTHL1 NTMT1 NTS NUCB2 NUCKS1 NUDC NUDT1 NUDT15 NUDT22 NUDT3 NUDT4 NUDT5 NUF2 NUFIP2 NUMA1 NUP58 NUSAP1 NUTF2 OAZ1 OAZ2 OBSL1 OCIAD2 ODC1 ODF2L OGA OGT OLFML3 ORAI1 ORAI2 OSBPL10 OSBPL8 OST4 OTX2 OXA1L OXR1 P3H2 P3H4 P4HA1 P4HB PA2G4 PABPN1 PAFAH1B1 PAICS PAIP1 PAK1 PAK2 PALLD PANK3 PAPOLA PARK7 PARP1 PAWR PAX6 PAXBP1 PBRM1 PCBP1 PCBP2 PCDH1 PCDH7 PCDH9 PCLAF PCM1 PCMTD1 PCMTD2 PCNX4 PCYOX1 PDAP1 PDCD10 PDCD2 PDCD4 PDCD6 PDCD6IP PDCD7 PDHA1 PDHB PDIA3 PDIA4 PDIA6 PDLIM1 PDLIM2 PDLIM5 PDLIM7 PDPN PDS5A PDS5B PDXK PEBP1 PEG10 PELP1 PEPD PES1 PET100 PFDN5 PFKP PFN1 PFN2 PGAM1 PGAP1 PGD PGK1 PGM1 PGP PGRMC1 PHACTR4 PHB1 PHB2 PHC1 PHC2 PHF14 PHF20L1 PHF21A PHF3 PHF6 PHGDH PHIP PHKB PHLDA1 PHPT1 PIAS1 PIF1 PIGX PIH1D1 PIK3R1 PIM2 PIPOX PITPNC1 PJA2 PKDCC PKIB PKM PKN1 PKN2 PKP4 PLA2G4C PLAAT3 PLAG1 PLCB3 PLCH1 PLD3 PLEKHA1 PLEKHA3 PLEKHA8 PLEKHJ1 PLEKHO1 PLPP2 PLPP3 PLTP PLXDC2 PMAIP1 PMEL PMF1 PNISR PNMA1 PNN PNP PNRC1 PODXL POGZ POLD2 POLR1D POLR1G POLR2E POLR2F POLR2H POLR3G POLR3K POMP PON2 POP7 POR POU3F1 POU5F1 POU5F1B PPA1 PPAN PPDPF PPIA PPIB PPIF PPIG PPIH PPIL4 PPIP5K2 PPM1G PPP1CA PPP1CC PPP1R14A PPP1R14B PPP1R9A PPP2R1A PPP2R5C PPP2R5E PPP4R2 PPP4R3B PQBP1 PRDM2 PRDX1 PRDX3 PRDX4 PRDX5 PRDX6 PRELID1 PREPL PRKAA2 PRKAR1A PRKAR2A PRKDC PRMT1 PRMT2 PRP4K PRPS1 PRPSAP1 PRR13 PRRC2B PRRT2 PRSS23 PRSS8 PRTG PRXL2A PSD3 PSIP1 PSMA1 PSMA2 PSMA3 PSMA5 PSMA7 PSMB1 PSMB2 PSMB3 PSMB4 PSMB5 PSMB6 PSMB7 PSMB8 PSMC3 PSMC4 PSMC5 PSMD1 PSMD13 PSMD14 PSMD2 PSMD3 PSMD4 PSMD7 PSMD8 PSME2 PSMG1 PSMG2 PSMG3 PTAR1 PTBP1 PTBP2 PTGES2 PTGES3 PTK2 PTMA PTMS PTN PTP4A1 PTPN13 PTPRA PTPRD PTPRF PTPRZ1 PTTG1IP PUM1 PUM2 PURB PUS7L PUSL1 PXDN PYCARD PYCR1 PYGL QKI QSER1 QSOX1 R3HDM1 R3HDM2 RAB11FIP1 RAB11FIP2 RAB13 RAB14 RAB17 RAB20 RAB21 RAB25 RAB31 RAB34 RAB5IF RABAC1 RABGAP1 RAC1 RAC3 RACK1 RAD21 RALA RALGPS2 RALY RAN RANBP1 RARRES2 RASGRP2 RASL11B RASSF8 RAX RB1CC1 RBBP4 RBBP6 RBM12B RBM25 RBM26 RBM33 RBM39 RBM47 RBM5 RBM6 RBM8A RBMS1 RBPMS RBPMS2 RCC1 RCN1 RCN2 RDH11 RDX REEP3 REEP5 RERE REST REV3L REX1BD REXO2 RFC1 RFC2 RFX3 RHEB RHOBTB3 RHOG RICTOR RIF1 RIMKLA RLF RMI2 RND2 RNF126 RNF130 RNF167 RNF181 RNPS1 RO60 ROCK1 ROCK2 ROMO1 ROR1 RP9 RPA3 RPAP2 RPL10A RPL11 RPL12 RPL14 RPL15 RPL18A RPL19 RPL21 RPL22L1 RPL23 RPL27A RPL28 RPL29 RPL3 RPL30 RPL31 RPL34 RPL35A RPL36 RPL36AL RPL37 RPL37A RPL38 RPL39 RPL39L RPL4 RPL8 RPLP1 RPN2 RPP25 RPRD2 RPS10 RPS11 RPS12 RPS17 RPS19 RPS19BP1 RPS2 RPS20 RPS21 RPS26 RPS27 RPS27A RPS27L RPS28 RPS29 RPS3 RPS4Y1 RPS5 RPS6 RPS8 RPS9 RPSA RRAS2 RRBP1 RRP36 RSBN1 RSBN1L RSF1 RSL1D1 RSRC2 RSRP1 RTF1 RTN3 RTRAF RUFY3 RUSC1 RUVBL1 RYK S100A10 S100A11 S100A16 S100A4 S100A6 SACS SAFB SAP18 SAT2 SATB1 SAV1 SBDS SC5D SCAF11 SCAND1 SCARB2 SCCPDH SCD SCD5 SCG3 SCGB3A2 SCNN1A SCO1 SCOC SCP2 SCRN1 SCUBE3 SDCBP SDF2L1 SDK2 SEC14L1 SEC22B SEC31A SEC61B SEC62 SECISBP2L SELENOH SELENOK SELENOP SELENOW SEMA3A SEMA5A SENP6 SEPHS1 SEPHS2 SERBP1 SERF2 SERINC1 SERP1 SERPINF1 SERPINH1 SESN3 SESTD1 SET SETD2 SETD5 SETX SF3B5 SF3B6 SFPQ SFRP1 SFRP2 SFT2D1 SFXN1 SH3BGRL SH3BGRL3 SH3GLB1 SHC1 SHISA2 SHMT2 SHPRH SHROOM3 SHTN1 SIGIRR SIGMAR1 SINHCAF SIVA1 SIX3 SIX6 SKIC3 SLC16A1 SLC16A3 SLC1A5 SLC22A17 SLC25A1 SLC25A3 SLC25A36 SLC25A39 SLC25A4 SLC25A5 SLC25A6 SLC27A5 SLC29A1 SLC2A1 SLC2A3 SLC33A2 SLC36A4 SLC38A5 SLC39A1 SLC39A14 SLC39A6 SLC3A2 SLC4A7 SLC50A1 SLC5A3 SLC6A6 SLC75A1 SLC7A3 SLF1 SLIRP SLITRK5 SLK SLU7 SLX9 SMAD2 SMAD4 SMAD5 SMARCA1 SMARCA5 SMARCAD1 SMARCC2 SMARCD1 SMARCD2 SMARCE1 SMC1A SMC4 SMC5 SMCHD1 SMG1 SMIM30 SMIM8 SMPDL3B SMS SNAPC3 SNCA SND1 SNF8 SNRNP25 SNRPA SNRPA1 SNRPB SNRPC SNRPD1 SNRPD3 SNRPN SNU13 SNX5 SNX6 SOCS1 SOD1 SON SORBS2 SORL1 SOX11 SOX4 SOX9 SP3 SPAG16 SPAG7 SPAG9 SPARC SPATS2L SPCS1 SPEN SPIN1 SPINT1 SPINT2 SPOCK1 SPOP SPRY4 SPTAN1 SREK1 SREK1IP1 SRGAP3 SRI SRM SRRM1 SRRM2 SRSF11 SRSF2 SRSF4 SRSF5 SRSF6 SRSF7 SS18L2 SSBP1 SSBP2 SSBP3 SSBP4 SSNA1 SSR3 SSRP1 SSU72 SSX2IP ST13 STAG2 STC1 STC2 STOML2 STRAP STRN3 SUB1 SUCO SUMO1 SURF2 SURF4 SUZ12 SVBP SVIL SYNE2 SYNE4 SYNRG SYPL1 SYT1 SYT11 SYT6 TAB2 TAF7 TAF9 TAGLN TALDO1 TAOK1 TARS1 TASOR TAX1BP1 TBC1D5 TBCA TBL1X TBL1XR1 TCAF1 TCEA2 TCEAL4 TCEAL8 TCERG1 TCF12 TCF15 TCF25 TCF4 TCF7L1 TCF7L2 TCOF1 TCP1 TEAD1 TEAD4 TECR TENM3 TENT5B TERF1 TERF2IP TESMIN TFDP2 TGFBR1 TGIF1 THAP11 THAP12 THOC2 THOC6 THUMPD1 THY1 THYN1 TIA1 TIMCC TIMM13 TIMM50 TIMMDC1 TIPRL TJP1 TKT TLCD1 TLCD3B TLE4 TLE5 TLK2 TM9SF3 TM9SF4 TMBIM4 TMC6 TMED2 TMED4 TMED9 TMEM106B TMEM106C TMEM123 TMEM132A TMEM141 TMEM147 TMEM160 TMEM177 TMEM183A TMEM208 TMEM223 TMEM245 TMEM47 TMEM92 TMF1 TMPO TMSB10 TMSB15A TMUB1 TMX2 TMX4 TNFRSF12A TNIP1 TNKS TNNT1 TNRC6A TNRC6B TOMM22 TOMM40 TOMM7 TOP1 TOP2A TOP2B TOR1AIP2 TOX3 TP53 TP53BP1 TP53BP2 TP53I11 TPBG TPD52 TPI1 TPM1 TPM3 TPR TPST2 TPX2 TRA2A TRABD TRAF4 TRAP1 TRAPPC2L TRIAP1 TRIM28 TRIM33 TRIM44 TRIM8 TRIP11 TRIP12 TRIP6 TRMT1 TRMT112 TRNP1 TRPM3 TSC22D1 TSPAN18 TSPAN3 TSPAN31 TSPAN4 TSR1 TSTD1 TTC14 TTC17 TTC28 TTC3 TTC9 TTYH1 TUBA1A TUBA1B TUBA1C TUBA4A TUBB TUBB2A TUBB2B TUBB6 TUBG1 TUFM TULP4 TUT4 TWF2 TXN TXNDC17 TXNIP TXNL1 TXNL4A U2SURP UACA UBA6 UBB UBC UBE2B UBE2D2 UBE2H UBE2I UBE2L3 UBE2M UBE2N UBE2R2 UBE2S UBE3A UBL3 UBL5 UBN2 UBTD2 UBXN2A UBXN4 UBXN7 UCHL1 UCHL3 UCKL1 UFL1 UFM1 UGP2 UPF2 UPP1 UQCC3 UQCRC1 UQCRFS1 UQCRH URI1 USO1 USP1 USP16 USP22 USP28 USP3 USP34 USP44 USP46 USP47 USP8 UTF1 UTP18 UTRN VAMP2 VAMP8 VANGL2 VARS1 VASH2 VASP VCP VDAC1 VDAC2 VEGFA VEZF1 VEZT VGLL4 VIM VKORC1 VPS13A VPS13C VPS28 VPS35 VPS36 VRTN VSNL1 WAC WAPL WASF1 WASF3 WBP4 WDR1 WDR18 WDR45B WDR46 WDR48 WDR73 WDR74 WDR82 WFDC2 WNK1 WNK3 WSB1 XIAP XPO1 XRCC5 XRCC6 YAP1 YARS1 YBX1 YBX3 YDJC YIF1A YIPF4 YLPM1 YME1L1 YPEL1 YPEL5 YTHDC1 YWHAB YWHAH YWHAQ YWHAZ ZBED11 ZBED5 ZBTB10 ZBTB20 ZC3H13 ZC3H14 ZC3H6 ZCRB1 ZEB1 ZEB2 ZFAND5 ZFAND6 ZFC3H1 ZFHX4 ZFP36L1 ZFP36L2 ZFP42 ZFR ZFYVE16 ZHX1 ZKSCAN1 ZMAT3 ZMIZ1 ZMYM2 ZMYM4 ZMYND11 ZNF106 ZNF148 ZNF24 ZNF254 ZNF292 ZNF302 ZNF322 ZNF326 ZNF33A ZNF428 ZNF43 ZNF445 ZNF451 ZNF462 ZNF511 ZNF518A ZNF521 ZNF581 ZNF593 ZNF608 ZNF618 ZNF638 ZNF644 ZNF652 ZNF664 ZNF704 ZNF738 ZNF84 ZNF91 ZNHIT1 ZNRD2 ZRANB2 ZSCAN10 ZSCAN18 ZYG11B

Column: 13287_2025_4843_MOESM6_ESM.xlsx-c1-Genes
Genes (1280): AASDHPPT ABAT ABI2 ABRACL ACAT2 ACLY ACOT7 ACTB ACTG1 ACTN1 ADAMTS6 ADGRL3 ADGRV1 ADH5 ADISSP ADRM1 AGO3 AGTRAP AHCY AHI1 AHR AIF1L AIMP2 AKAP1 AKAP12 AKAP9 AKIRIN1 AKR1A1 AKR1B1 AKT3 ALDH1A1 ALDH1A3 ALPL ALYREF AMD1 AMIGO2 ANAPC11 ANKRD12 ANKRD26 ANKRD36C ANP32B ANP32E ANXA11 ANXA2 AP1M2 AP2M1 AP2S1 APCDD1 APOC1 APOE APRT ARF3 ARF5 ARG2 ARGLU1 ARHGAP5 ARID1B ARID2 ARK2C ARL2 ARL4A ARL4C ARL6IP1 ARL6IP5 ARPC1B ARPC2 ARPC4 ARPC5L ARRDC3 ASH1L ASNS ASPH ASPM ASRGL1 ATF7IP ATIC ATP1A1 ATP1B2 ATP1B3 ATP2B1 ATP2B4 ATP5F1B ATP5F1D ATP5IF1 ATP5MC1 ATP5MC3 ATP5MF ATP5PD ATP5PO ATP6V0B ATP6V1D ATRX ATXN2 ATXN7L3B AURKA AURKAIP1 AURKB BABAM1 BANF1 BASP1 BAX BAZ1A BAZ2B BBX BCAT1 BCL2L12 BEX3 BIN1 BIRC5 BKGD BLTP1 BLVRB BMERB1 BNIP3L BOLA3 BORCS7 BRAF BRCA1 BSG BST2 BUB1 BUB1B BUB3 BUD31 BZW1 C1QBP C21orf58 CACNA2D1 CACYBP CADM2 CALCOCO1 CALD1 CALM1 CALM3 CALR CAP1 CAPN1 CARHSP1 CASZ1 CBLB CCDC14 CCDC34 CCDC50 CCDC85B CCL2 CCN2 CCNA2 CCNB1 CCNB2 CCNG1 CCNL1 CCT2 CCT3 CCT4 CCT5 CCT6A CCT7 CCT8 CD24 CD320 CD47 CD63 CD9 CDC123 CDC20 CDC6 CDCA4 CDCA5 CDH1 CDH11 CDH2 CDH20 CDH6 CDK1 CDK13 CDK2AP1 CDK4 CDK6 CDKN3 CDON CDT1 CELF2 CEMIP2 CENPE CENPF CENPH CENPK CENPM CENPN CENPU CENPW CENPX CEP290 CFL1 CHAF1A CHCHD3 CHD7 CHD9 CHEK1 CIBAR1 CIRBP CKAP2 CKAP4 CKAP5 CKS1B CKS2 CLDN1 CLDN6 CLDN7 CLEC19A CLIC1 CLIC4 CLSPN CLTA CLU CNDP2 CNIH4 CNMD CNN2 CNTFR CNTNAP2 COA1 COA4 COL11A1 COL2A1 COL4A1 COL4A2 COL9A2 COLEC12 COMMD4 COMMD6 COPE COPS3 COX4I1 COX5A COX5B COX6A1 COXFA4 CPAMD8 CRABP1 CRABP2 CRB1 CRB2 CREBRF CRIPTO CRMP1 CSE1L CSRP2 CST3 CTNNA2 CTPS1 CTSC CTSD CTSV CUTA CUX1 CXADR CXXC4 CYB5A CYBA CYC1 CYCS CYP1B1 CYP2S1 DAAM1 DACH1 DAPL1 DAZAP1 DBF4 DBI DCBLD2 DCPH1 DCTPP1 DCUN1D5 DDB2 DDHD1 DDT DDX17 DDX21 DDX39A DEK DESI2 DHCR24 DHCR7 DHFR DIPK1C DKC1 DKK3 DLGAP5 DLK1 DMKN DNAJC1 DNMT1 DNMT3B DPPA4 DPY30 DPYSL3 DRAP1 DSEL DSP DTNA DTX4 DTYMK DUT DYNC2H1 DYNC2I1 DYNLL1 DZIP1 EBNA1BP2 EBP ECH1 ECI1 ECT2 EEF1B2 EEF1E1 EEF2 EFHD2 EFNB2 EGFL7 EGFR EGR1 EI24 EIF2S2 EIF3A EIF3B EIF3E EIF3G EIF3I EIF3K EIF4A1 EIF4A3 EIF4EBP1 EIF4G3 EIF4H EIF5A EIF6 ELOC ELP4 EMC6 EMD EMG1 EML1 ENTPD4 EPCAM EPHB2 EPM2AIP1 ERG28 ERH ERI3 ERP29 ETF1 EXOSC7 EXOSC8 EZR FAAP20 FABP5 FAM13A FAM171A2 FAM174C FAM227A FAM229B FANCD2 FANCI FASN FASTKD4 FAT1 FAT3 FBLN1 FBN1 FBN2 FBXO2 FBXO5 FDFT1 FDPS FEN1 FERMT2 FEZ1 FGF9 FGFBP3 FGFR1 FGFR1OP2 FIBP FIGN FKBP1A FKBP1B FKBP3 FKBP8 FLNA FLRT3 FNDC3A FOS FOSB FOXH1 FOXM1 FOXO3 FOXP1 FOXP2 FRAT2 FRMD4B FRRS1L FSCN1 FST FSTL1 FTH1 FTL FXYD5 FZD5 FZD7 G3BP2 GADD45A GADD45GIP1 GAL GAPDH GAS1 GCSH GDF11 GDI2 GET3 GGCT GINS2 GJA1 GLO1 GLRX3 GLRX5 GLUL GMNN GNL3 GOLGA8A GOLGA8B GOLGB1 GOLIM4 GOLM1 GPC3 GPM6A GPM6B GPX4 GRB10 GRTP1 GSPT1 GSTM3 GSTO1 GSTP1 GTSE1 GULP1 GYG1 GYPC H2AC25 H2AX H2AZ1 H2AZ2 H4C3 HCFC1R1 HDGF HELLS HELZ HEPH HERC4 HES1 HES6 HIF1A HIPK2 HLA-C HLTF HMGA1 HMGB1 HMGB2 HMGB3 HMGN2 HMGN3 HMMR HMX1 HNRNPA2B1 HNRNPAB HNRNPD HNRNPF HNRNPM HOMER2 HOOK3 HSP90AA1 HSPA4 HSPA8 HSPA9 HSPD1 HSPE1 HSPH1 IARS1 IBTK ICE2 ICMT ID2 IDH1 IDH2 IDI1 IER2 IGF1R IGF2BP2 IGF2BP3 IGFBP2 IGFBP4 IGFBP5 IKZF4 ILF2 IMP3 IMPA2 INPP5F IPO5 IQGAP2 ISOC2 ITGB5 ITM2B ITM2C IVNS1ABP JADE1 JAG1 JARID2 JPT1 JPT2 JUN JUND KANSL1 KCMF1 KDM3A KDM5A KIAA1217 KIDINS220 KIF11 KIF15 KIF20B KIF22 KIF2C KIF3A KLF3 KMT2C KMT2E KNSTRN KPNA2 KRAS KRT18 KRT19 KRT8 KXD1 L1TD1 LAMP1 LAMTOR1 LAMTOR4 LAPTM4A LAPTM4B LCMT1 LDHA LDHB LGR4 LHX2 LIN28A LIN28B LITAF LIX1 LMAN1 LMNB1 LNPEP LNPK LPCAT1 LPGAT1 LRP2 LRRC59 LSAMP LSM2 LSM3 LSM4 LSM5 LSR LUC7L3 LY6E LYAR LYPLA2 MAB21L1 MAD2L1 MAD2L2 MAF MAFB MAGI3 MAL2 MAML2 MAN1A1 MAP3K13 MAP4K4 MAPK10 MAPRE1 MARCKS MARCKSL1 MBD5 MBNL2 MBOAT2 MCM3 MCM4 MCM5 MCM7 MCUR1 MDH1 MDH2 MDK MDM4 MDN1 MED12L MED13L MEIS1 MEST METRN METTL5 MFGE8 MFHAS1 MGST1 MID1IP1 MIMS2 MIS18A MKI67 MKLN1 MLEC MLF2 MLLT11 MND1 MPHOSPH8 MRC2 MRPL11 MRPL12 MRPL14 MRPL15 MRPL17 MRPL18 MRPL20 MRPL27 MRPL28 MRPL3 MRPL37 MRPL41 MRPL47 MRPL51 MRPS12 MRPS15 MRPS16 MRPS2 MRPS23 MRPS26 MRPS34 MRPS6 MRPS7 MSANTD4 MSH2 MSI1 MSI2 MSL1 MSMO1 MT-CO2 MT-CYB MT-ND1 MT-ND3 MT-ND4L MTCH1 MTCH2 MTHFD2 MTMR4 MVD MXRA7 MYBL2 MYH10 MYH9 MYL12A MYL12B MYL6 MYL9 MYO10 MZT1 MZT2B N4BP2L2 NAE1 NANS NAP1L1 NASP NAV1 NBEA NCAM1 NCAPD2 NCAPG NDC80 NDUFA6 NDUFAB1 NDUFB10 NDUFB9 NDUFC2 NDUFS5 NDUFS6 NDUFS8 NDUFV1 NDUFV2 NECAB2 NEDD8 NELFE NES NF1 NHERF1 NHLRC2 NHP2 NKAIN4 NKTR NLN NME1 NME4 NOP10 NOP56 NOP58 NPC2 NPM1 NPM3 NR1D2 NR2F1 NR6A1 NRBP1 NRIP1 NSMCE4A NT5DC2 NTHL1 NTMT1 NUCKS1 NUDC NUDT1 NUDT15 NUDT4 NUDT5 NUF2 NUSAP1 NUTF2 OAZ1 OCIAD2 ODF2L OGA OGT ORC6 OTX2 P4HA1 P4HB PA2G4 PABPN1 PAFAH1B3 PAICS PALLD PARK7 PARP1 PAWR PAX6 PBX3 PCBP1 PCBP2 PCDH17 PCDH7 PCDH9 PCLAF PCMTD1 PCNA PCNX4 PCYOX1 PDAP1 PDHB PDK1 PDLIM1 PDLIM5 PDS5B PEBP1 PEG10 PERP PFDN2 PFKM PFN1 PGAM1 PGK1 PGP PGRMC1 PHACTR2 PHB1 PHB2 PHC1 PHF20 PHF21A PHF3 PHGDH PHIP PHPT1 PIAS1 PIF1 PIH1D1 PIK3R1 PIMREG PIN1 PJA2 PKDCC PKIB PKP4 PLAAT3 PLAG1 PLCH1 PLD3 PLEKHA1 PLEKHA5 PLEKHG1 PLEKHJ1 PLK1 PLOD2 PLPP3 PLS3 PLXDC2 PMAIP1 PMEL PMF1 PNISR PNRC1 PODXL POGZ POLD2 POLR1D POLR2E POLR2F POLR2H POLR3G POLR3K POMP POP7 POU3F1 POU5F1 PPAT PPIA PPIF PPIH PPM1G PPP1CA PPP1CC PPP1R14B PPP1R9A PPP2R1A PPP3CA PRDX1 PRDX2 PRDX3 PRDX4 PRDX5 PRDX6 PRELID1 PREPL PRKAA2 PRMT1 PRPS1 PRPSAP1 PRR13 PRRT2 PRSS23 PRTG PSAT1 PSIP1 PSMA2 PSMA3 PSMA4 PSMA5 PSMA7 PSMB1 PSMB2 PSMB3 PSMB4 PSMB5 PSMB6 PSMB7 PSMC3 PSMC4 PSMC5 PSMD1 PSMD11 PSMD14 PSMD2 PSMD3 PSMD7 PSMD8 PSME2 PSMG1 PSRC1 PTAR1 PTBP1 PTGES3 PTH2 PTK2 PTMA PTMS PTN PTPRA PTPRD PTPRZ1 PTTG1 PXDN PYCR1 RAB13 RAB25 RAB31 RAB34 RAB3B RAB5IF RABAC1 RABL6 RAC1 RAC3 RAD21 RAD51AP1 RALA RALY RAMAC RAN RANBP1 RANGAP1 RARRES2 RASA4 RASSF4 RAX RBM39 RBM5 RBM6 RBM8A RBPMS RBPMS2 RCN1 RCN2 RDH10 RDH11 RELN RERE REST REX1BD REXO2 RFC2 RFC4 RFX3 RHEB RHOA RHOBTB3 RMI2 RND2 RNF126 RNF5 RNPC3 RNPS1 ROCK2 RORB RPA3 RPAP2 RPL12 RPL13A RPL15 RPL23 RPL23A RPL27 RPL27A RPL30 RPL31 RPL32 RPL34 RPL35A RPL36 RPL36AL RPL37 RPL37A RPL38 RPL39 RPL39L RPL7 RPL8 RPLP2 RPN2 RPS11 RPS15 RPS17 RPS19BP1 RPS2 RPS20 RPS21 RPS24 RPS27 RPS27L RPS28 RPS29 RPS8 RPSA RRAS2 RRM1 RRM2 RRP36 RSBN1L RSRP1 RTCB RTRAF RUVBL1 RUVBL2 S100A10 S100A11 S1PR3 SAE1 SALL4 SAMD11 SAP18 SAT1 SATB1 SCAF11 SCARB2 SCD SCD5 SCG5 SCUBE3 SDK2 SEC61B SEC62 SELENOH SELENOP SELENOW SEM1 SEMA3A SEMA5A SENP7 SEPHS1 SERBP1 SERINC1 SERP1 SERPINB6 SERPINF1 SERPINH1 SESN3 SET SETD2 SEZ6L2 SF3A3 SFPQ SFRP1 SFRP2 SGO1 SGO2 SH3BGRL2 SHMT2 SHPRH SHROOM3 SINHCAF SIVA1 SIX3 SIX6 SKA2 SLC1A5 SLC25A11 SLC25A3 SLC25A36 SLC25A39 SLC25A4 SLC25A5 SLC25A6 SLC29A1 SLC2A3 SLC38A1 SLC39A1 SLC3A2 SLC7A8 SLF1 SLIRP SLITRK5 SMAD2 SMAD9 SMARCE1 SMC2 SMC3 SMC4 SMIM8 SMS SNF8 SNRNP25 SNRNP40 SNRPA SNRPA1 SNRPB SNRPC SNRPD1 SNRPD3 SNRPF SNRPN SNU13 SORBS2 SORCS1 SOX11 SOX9 SPAG7 SPARC SPATS2L SPC25 SPHK1 SPINT1 SPINT2 SPOCK1 SPTBN1 SRGAP3 SRI SRM SRSF2 SRSF3 SRSF5 SRSF7 SS18L2 SSB SSBP1 SSBP2 SSRP1 SSU72 STIP1 STMN1 STOML2 STRAP SUB1 SUCO SUMO1 SUMO2 SUPT16H SYNE2 SYT1 SYT11 TACC3 TAF9 TAGLN TALDO1 TARS1 TBC1D5 TBCB TBL1XR1 TBX2 TCAF1 TCF12 TCF25 TCF4 TCOF1 TCP1 TECR TENM3 TERF1 TFDP2 TGFB2 TGIF1 THOC6 THY1 TIA1 TIMM13 TK1 TKT TM9SF4 TMEM132A TMEM141 TMEM147 TMEM160 TMEM167A TMEM97 TMF1 TMPO TMSB10 TMSB4X TMTC4 TNFRSF12A TNNT1 TNPO3 TNRC6B TOMM22 TOMM40 TOP2A TOX TPBG TPM1 TPM3 TPM4 TPX2 TRAF4 TRAP1 TRIAP1 TRIM24 TRIM28 TRIM44 TRIM56 TRIM71 TRIP11 TRMT112 TRPM3 TSC22D1 TSPAN18 TSPAN3 TSPAN31 TSTD1 TTC14 TTC28 TTC3 TUBA1A TUBA1B TUBA1C TUBB TUBB2A TUBB2B TUBB4B TUBB6 TUBG1 TUFM TUT4 TXN TXNDC17 TXNL4A TYMS TYRO3 UBB UBE2C UBE2I UBE2M UBE2N UBE2S UBE2T UBR5 UCHL1 UCHL3 UGP2 UNG UPF3B UPP1 UQCRC1 UQCRFS1 UQCRH USP16 USP34 USP44 USP47 VAMP2 VASP VAT1 VCL VCP VDAC2 VDAC3 VIM VPS13C VPS28 VRK1 VSX2 WASF3 WDHD1 WDR1 WDR74 WDR77 WFDC2 WSB1 XPA XRCC5 XRCC6 XRN2 YARS1 YBX1 YBX3 YTHDF2 YWHAB YWHAH YWHAQ ZBTB10 ZBTB16 ZBTB20 ZBTB41 ZCCHC17 ZDHHC12 ZEB2 ZFP36L1 ZFP36L2 ZHX1 ZKSCAN1 ZMAT1 ZNF148 ZNF292 ZNF385A ZNF518A ZNF608 ZNF638 ZNF644 ZNF704 ZRANB2 ZWINT

Column: 13287_2025_4843_MOESM6_ESM.xlsx-c2-Genes
Genes (1080): A1BG ABAT ABCF1 ABLIM1 ABRACL ACAT2 ACKR3 ACLY ACOT7 ACTB ACTN1 ADAM17 ADAMTS18 ADH5 ADISSP ADRM1 ADSS2 AFDN AFF4 AGTRAP AHCY AIF1L AKAP1 AKAP13 AKAP9 AKIRIN1 AKR1A1 AKR1B1 ALDH1A1 ALDH1A3 ALPL ALYREF AMD1 AMOTL2 ANAPC11 ANKRD12 ANP32E AP1M2 AP2M1 AP2S1 APLP2 APOE APP APRT ARF3 ARG2 ARHGAP5 ARHGEF12 ARID1B ARL2 ARL4A ARL6IP1 ARL6IP5 ARPC2 ARPC4 ARPC5L ASAH1 ASAP1 ASH1L ASNS ASPM ATAD5 ATF7IP ATIC ATP1B2 ATP5F1B ATP5F1E ATP5MC1 ATP5MJ ATP5PO ATRX ATXN2 AURKA AURKAIP1 AURKB B2M BABAM1 BANF1 BASP1 BAX BBX BCL2L12 BEX1 BIRC5 BMP7 BNIP3L BOD1L1 BORCS7 BRCA1 BSG BTG1 BUB1 BUB1B BUB3 C12orf76 C1QBP C21orf58 C5orf24 CACYBP CADM2 CALD1 CALM1 CALM3 CALR CALU CAMK2D CANX CARHSP1 CAST CCDC34 CCDC85B CCL2 CCN1 CCNA2 CCNB1 CCNB2 CCNC CCND1 CCPG1 CCT2 CCT3 CCT4 CCT5 CCT6A CCT7 CCT8 CD164 CD24 CD47 CD9 CDC123 CDC20 CDC6 CDCA4 CDCA5 CDCA7 CDH1 CDH11 CDH2 CDK1 CDK2AP1 CDKN1C CDKN3 CDON CDT1 CDV3 CENPE CENPF CENPH CENPK CENPM CENPN CENPU CENPV CENPW CENPX CEP290 CFL1 CHAF1A CHD4 CHD9 CHEK1 CIRBP CKAP2 CKAP4 CKAP5 CKB CKS1B CKS2 CLCN3 CLDN1 CLDN6 CLDN7 CLIC1 CLIC4 CLSPN CNDP2 CNIH4 CNMD CNTNAP2 COL11A1 COL18A1 COL4A1 COL4A2 COL6A1 COL9A2 COLEC12 COLGALT2 COMMD4 COMMD6 COPS2 COPS3 COX5A COX7A2L CPE CRABP2 CREBRF CRIM1 CRIPTO CRMP1 CRTAP CSE1L CSRNP3 CSRP2 CST3 CSTB CTBP2 CTNNA2 CTNNAL1 CTNNBIP1 CTPS1 CTSC CTSL CTSV CUX1 CXXC4 CYB5A CYBA CYC1 CYCS CYP1B1 DACH1 DAPL1 DAXX DAZAP1 DBF4 DBI DCBLD2 DCT DCTPP1 DCUN1D5 DDT DDX17 DDX21 DDX39A DEK DHCR7 DHFR DKC1 DKK3 DLG1 DLGAP5 DLK1 DMKN DNAJC1 DNMT1 DNMT3B DPPA4 DPY30 DPYSL3 DSC2 DSEL DTNA DTYMK DUT DYNLL1 DZIP1 EBNA1BP2 EBP ECT2 EEF1B2 EEF1E1 EFHD2 EFNA5 EFNB2 EHBP1 EI24 EIF2S2 EIF3B EIF3I EIF3K EIF4A2 EIF4A3 EIF4EBP1 EIF5A EIF6 ELP4 EMG1 ENAH ENO1 ENTPD4 ENY2 EPCAM EPHA4 ERG28 ERH ERICH5 ESD ETF1 ETV1 EVA1B EXOSC8 EZH2 EZR FABP5 FABP7 FANCD2 FANCI FASN FAT1 FAT3 FBL FBLN1 FBN1 FBN2 FBXO2 FBXO5 FDFT1 FDPS FEN1 FERMT2 FEZ1 FGFBP3 FGFR1 FIBP FIGN FKBP1A FKBP3 FKBP4 FKBP7 FKBP8 FLRT3 FNBP1L FNDC3A FOS FOXH1 FOXM1 FOXP1 FOXP2 FRAT2 FSTL1 FTH1 FUS FXYD5 FZD3 FZD5 FZD7 G3BP1 G3BP2 GADD45GIP1 GAL GAPDH GAS1 GCSH GDF11 GDI2 GET3 GGCT GINS2 GJA1 GLO1 GLRX3 GLRX5 GMNN GNAI2 GNL3 GNPNAT1 GOLGA4 GOLGA8A GOLGA8B GOLGB1 GOLIM4 GPATCH4 GPC3 GPC4 GPC6 GPM6B GRIA4 GRTP1 GSPT1 GSTM3 GTF3C6 GTSE1 GYG1 H1-10 H2AC25 H2AX H2AZ1 H2AZ2 H3-3A H4C3 HACD3 HAT1 HAUS1 HDGF HELLS HES1 HES5 HES6 HIF1A HILPDA HLA-C HMGA1 HMGA2 HMGB1 HMGB2 HMGB3 HMGCS1 HMGN1 HMGN2 HMMR HMX1 HNRNPA2B1 HNRNPA3 HNRNPAB HNRNPD HNRNPF HNRNPM HOMER2 HSD17B2 HSP90AA1 HSPA8 HSPA9 HSPB1 HSPD1 HSPE1 HTRA1 IARS1 ICMT ID3 ID4 IDH1 IER5L IFT57 IGDCC4 IGF2BP3 IGFBP2 IGFBP4 IGFBP5 IGFBP7 ILF2 ILF3 IMP3 IMPA2 IMPDH2 INPP5F IPO5 ISOC2 ITGAV ITGB1 ITGB5 ITM2B IVNS1ABP JADE1 JAG1 JARID2 JPT1 JPT2 KAT6B KAT7 KIAA1217 KIDINS220 KIF11 KIF20B KIF21A KIF22 KIF2C KLHL24 KMT2E KNSTRN KPNA2 KPNB1 KRT18 KRT19 KRT8 KXD1 L1TD1 LAMB1 LAMTOR5 LAPTM4B LBR LDHA LDHB LEPROT LGR4 LHFPL6 LHX2 LIN28A LIN7A LITAF LMAN1 LMNB1 LMNB2 LMO4 LNPEP LOXL1 LPCAT1 LPP LRATD2 LRP2 LRRC75A LSAMP LSM2 LSM3 LSM4 LSM5 LSR LTBP1 LTBP4 LUC7L3 LY6E LY6H LYAR LYPLA2 MAB21L1 MAB21L2 MAD2L1 MAD2L2 MAF MAGI3 MAGOHB MAL2 MAML2 MAN1A1 MAP1B MAP2 MAP4K4 MAP9 MARCKSL1 MBNL2 MCM3 MCM4 MCM5 MCM6 MCM7 MDH1 MDH2 MDK MDN1 MED12L MEIS1 MEIS2 MFGE8 MGST1 MID1 MIS18A MIS18BP1 MITF MKI67 MLEC MLLT11 MMRN1 MND1 MPDZ MRC2 MRPL11 MRPL12 MRPL13 MRPL15 MRPL20 MRPL27 MRPL3 MRPL37 MRPL47 MRPL51 MRPS12 MRPS15 MRPS16 MRPS2 MRPS26 MRPS34 MRPS7 MRTO4 MSANTD4 MSH2 MSH6 MSI2 MT-ATP6 MT-CO2 MT-CO3 MT-CYB MT-ND1 MT-ND4L MTCH2 MTHFD2 MTR MXRA7 MYBL2 MYH10 MZT1 MZT2B N4BP2L2 NAE1 NASP NAT14 NBEA NCAPD2 NCAPG NDC80 NDUFA6 NDUFAB1 NDUFB10 NDUFB9 NDUFS6 NDUFV2 NECAB2 NECTIN3 NELL2 NES NHP2 NICOL1 NID1 NKAIN4 NKTR NME1 NME4 NOLC1 NOP56 NOP58 NPC2 NPM1 NPM3 NQO2 NR2F1 NR2F2 NR6A1 NRBP1 NRIP1 NSMCE4A NT5DC2 NTHL1 NUAK1 NUCKS1 NUCLEOLIN NUDC NUDT1 NUDT15 NUDT4 NUDT5 NUF2 NUP62 NUSAP1 NUTF2 OAZ1 ORC6 OSBPL1A OSBPL8 OST4 P3H4 P4HA1 PA2G4 PAICS PARK7 PARP1 PAX6 PCDH7 PCDH9 PCLAF PCNA PCSK1N PCYOX1 PDAP1 PDLIM1 PDLIM5 PEG10 PERP PFDN5 PFN1 PGAM1 PGK1 PGP PHB1 PHB2 PHC1 PHF20 PHF3 PHGDH PIH1D1 PIMREG PIN1 PJA2 PKDCC PKM PKP4 PLAAT3 PLAG1 PLCH1 PLD3 PLEKHA3 PLEKHA5 PLEKHJ1 PLK1 PLOD1 PLOD2 PLXDC2 PMAIP1 PMEL PMF1 PNISR PNRC1 PODXL POLD2 POLD3 POLR2E POLR2F POLR2H POLR3G POLR3K POMP POP7 POU3F1 POU5F1 PPAT PPIA PPIB PPM1G PPP1CA PPP1CC PPP1R14B PPP1R9A PRDX1 PRELID1 PREPL PRKAA2 PRKAR1A PRMT1 PRPS1 PRSS23 PRTG PSIP1 PSMA2 PSMA3 PSMA4 PSMA5 PSMA7 PSMB1 PSMB2 PSMB3 PSMB4 PSMB5 PSMB6 PSMB7 PSMC3 PSMC4 PSMC5 PSMD1 PSMD11 PSMD14 PSMD2 PSMD3 PSMD7 PSME2 PSMG1 PSRC1 PTBP1 PTGES3 PTMA PTN PTPRD PTPRZ1 PTTG1 PUF60 PXDN QPRT RAB25 RAB32 RAB34 RABL6 RAC1 RAC3 RAD21 RAD51AP1 RALA RALY RAN RANBP1 RARRES2 RASSF4 RASSF8 RBM8A RBMS1 RBP1 RBPMS RBPMS2 RCN1 RCN2 RDH10 RELN REV3L REXO2 RFC2 RFC4 RHOBTB3 RICTOR RMI2 RND2 RNPS1 RPA2 RPA3 RPL12 RPL13A RPL23 RPL23A RPL27 RPL30 RPL31 RPL34 RPL35A RPL36 RPL36AL RPL37 RPL37A RPL38 RPL39 RPL39L RPL8 RPLP2 RPS11 RPS17 RPS2 RPS20 RPS21 RPS24 RPS27 RPS28 RPS29 RPS3 RPS5 RPS8 RPS9 RPSA RRAS2 RRM1 RRM2 RTCB RTN4 RTRAF RUVBL1 RUVBL2 S100A10 S100A11 S100A6 SAE1 SALL2 SALL4 SAMD11 SAP18 SAT1 SAT2 SCARB2 SCD5 SCRN1 SCUBE3 SDCBP SEC14L1 SEC31A SEC62 SELENOM SELENOW SEMA3A SEMA6A SEPHS1 SERBP1 SERINC1 SERPINB6 SERPINF1 SERPINH1 SESN3 SET SF3A3 SFPQ SFRP1 SFRP2 SGO1 SGO2 SH3BGRL2 SHMT2 SINHCAF SIVA1 SIX6 SKA2 SLC16A1 SLC1A5 SLC22A17 SLC25A39 SLC25A4 SLC25A5 SLC25A6 SLC2A1 SLC39A1 SLC3A2 SLC6A8 SLC7A8 SLITRK5 SLTM SMAD2 SMAD9 SMC1A SMC2 SMC3 SMC4 SMIM30 SMS SNCA SNF8 SNRNP25 SNRNP40 SNRPA SNRPA1 SNRPB SNRPC SNRPD1 SNRPD3 SNRPF SNRPG SNRPN SOX11 SOX2 SOX6 SOX9 SP3 SPARC SPATS2L SPC25 SPHK1 SPINT1 SPOCK1 SQLE SRI SRM SRP9 SRSF10 SRSF2 SRSF3 SRSF7 SS18L2 SSB SSBP1 SSBP2 SSBP4 SSRP1 SSU72 STIP1 STMN1 STOML2 STRAP SUB1 SUCO SUMO1 SUMO2 SUPT16H SYNE2 SYNPR SYT1 SYT17 TACC3 TAF9 TAGLN TALDO1 TARS1 TBCB TCAF1 TCF25 TCOF1 TCP1 TECR TENM3 TERF1 TERF2IP TGFB2 THOC6 THOC7 THRAP3 THY1 TIMELESS TIMM13 TIMP1 TIMP3 TK1 TLE4 TMED4 TMEFF2 TMEM106B TMEM150C TMEM245 TMEM38B TMEM47 TMEM88 TMEM97 TMEM98 TMF1 TMPO TMSB15A TNFRSF12A TNNT1 TNRC18 TOMM22 TOMM40 TOP2A TOX TOX3 TPI1 TPM3 TPX2 TRIAP1 TRIM24 TRIM28 TRIM71 TRIP11 TRPM3 TSC22D1 TSPAN3 TSR1 TSTD1 TTC14 TTC3 TTYH1 TUBA1A TUBA1B TUBA1C TUBB TUBB2A TUBB2B TUBB4B TUBB6 TUFM TUT4 TXN TXNDC17 TYMS TYRO3 UBB UBE2C UBE2I UBE2M UBE2N UBE2S UBE2T UCHL1 UGP2 UNG UPP1 UQCRC1 UQCRFS1 UQCRH USP1 USP34 USP44 UTRN VASP VCP VDAC2 VDAC3 VEGFA VEGFB VIM VPS13C VRK1 WDHD1 WDR1 WEE1 WFDC2 WNT5A WSB1 XRCC5 XRCC6 YAP1 YARS1 YBX1 YBX3 YTHDF2 YWHAB YWHAH YWHAQ ZBTB38 ZBTB41 ZCCHC17 ZEB2 ZFP36L2 ZHX1 ZIC2 ZKSCAN1 ZMAT3 ZNF148 ZNF292 ZNF503 ZNF511 ZNF518A ZNF608 ZWINT
